Paper: PMC12223067 (part 2 of 3)
Source: Rummagene, which extracts columns of genes from supplementary tables. Genes are given as human symbols even where the study used another organism, and not in the table's order.

Column: 41467_2025_60987_MOESM6_ESM.xlsx-Figure_4d_-_STRAP_cluster_2-Gene
Genes (1419): A2M, A4GALT, ABCF1, ABHD2, ABI3BP, ABL1, ABLIM1, ABR, ACADVL, ACAP2, ACBD3, ACE, ACIN1, ACKR1, ACKR3, ACLY, ACO1, ACSL1, ACSL3, ACTA2, ACTN1, ACTN4, ACVR1, ACVRL1, ADAM15, ADAMTS5, ADAMTSL4, ADAR, ADCY3, ADD1, ADD3, ADGRA2, ADGRF5, ADGRL4, ADH1B, ADIPOQ, ADIPOR2, ADNP, AEBP1, AFAP1, AFF1, AFF4, AGPS, AGRN, AHCYL1, AHNAK, AHNAK2, AK3, AKAP11, AKAP12, AKAP13, AKR1C1, AKR1C2, AKR1C3, AKT2, AKT3, ALDH3A2, ALDH9A1, AMFR, AMOTL1, AMOTL2, ANGPTL1, ANGPTL2, ANK2, ANKFY1, ANKHD1, ANKRD11, ANKRD17, ANKRD28, ANKRD40, ANO6, ANP32A, ANTXR1, ANTXR2, ANXA6, AOC3, AP1G1, AP1M1, AP2B1, API5, APLNR, APLP2, APOD, APP, APPL1, AQP1, ARCN1, ARFGAP2, ARHGAP1, ARHGAP17, ARHGAP21, ARHGAP23, ARHGAP29, ARHGAP31, ARHGAP35, ARHGEF12, ARHGEF40, ARHGEF6, ARID1A, ARID1B, ARID4B, ARID5B, ARIH1, ARMCX3, ARNT, ARPP19, ARRDC3, ASAP2, ASPH, ASPN, ATF7IP, ATG13, ATL3, ATN1, ATP1A1, ATP2A2, ATP2A3, ATP2B4, ATP2C1, ATP6V0A1, ATP8B2, ATRN, ATRX, ATXN1L, ATXN7L3B, AXL, AZIN1, BACE1, BACE2, BAG6, BAP1, BAZ1B, BAZ2A, BBX, BCAM, BCAP29, BCAR1, BCL6, BCL9L, BCLAF1, BCR, BET1L, BHLHE40, BICD2, BLCAP, BLTP2, BMI1, BMPR2, BNIP2, BOD1L1, BPNT2, BPTF, BRD2, BRD3, BRD4, BSG, C10orf105, C14orf132, C1QTNF1, C1QTNF3, C1QTNF5, C1RL, C1S, C1orf198, C1orf21, C3, C4A, C6orf89, CABIN1, CADM3, CALCOCO1, CALCOCO2, CALCRL, CALD1, CAMK1D, CAMKK2, CAND1, CANX, CAPN1, CAPN2, CAPRIN1, CASC3, CAST, CAT, CAV1, CAV2, CAVIN1, CAVIN2, CBX5, CBX6, CBX7, CCAR2, CCDC3, CCDC47, CCDC50, CCDC6, CCDC69, CCDC80, CCND1, CCND2, CCPG1, CD109, CD151, CD164, CD248, CD302, CD34, CD36, CD46, CD59, CD9, CD93, CD99L2, CDC27, CDC42BPA, CDC42BPB, CDC42EP1, CDC42EP4, CDC50A, CDH13, CDH5, CDKN1B, CDO1, CDON, CDS2, CELF2, CENPB, CFD, CFH, CFLAR, CGGBP1, CHD2, CHD3, CHD4, CHD9, CHP1, CIC, CIDEC, CILP, CLCN3, CLDN5, CLEC14A, CLIC4, CLIC5, CLIP1, CLMP, CLPTM1, CLSTN1, CLU, CMIP, CMYA5, CNN3, CNOT1, CNOT12, CNPPD1, COL12A1, COL14A1, COL15A1, COL16A1, COL18A1, COL4A1, COL4A2, COL5A3, COL6A1, COL6A2, COL8A1, COL8A2, COMP, COPA, COQ8A, CORO1C, CP, CPD, CPE, CPNE3, CPT1A, CPXM2, CREB1, CREB3L2, CREB5, CREBBP, CRIM1, CRIP2, CRISPLD1, CRISPLD2, CRK, CRKL, CRLF1, CRTC3, CRY2, CRYAB, CS, CSDE1, CSF1, CSNK1A1, CSNK1D, CSNK1E, CSNK2A1, CSPG4, CTDSP2, CTNNA1, CTNNB1, CTNND1, CTSF, CTSO, CTTN, CUL3, CUL4A, CXCL12, CXCL14, CYB561A3, CYB5R3, CYBRD1, CYGB, CYTH3, DAAM2, DAG1, DBN1, DCAF12, DCAF5, DCAF8, DCHS1, DCN, DCTN1, DCTN4, DCTN5, DDB1, DDR2, DDX1, DDX23, DDX24, DDX3X, DDX42, DDX46, DDX5, DDX54, DDX6, DEPP1, DES, DESI2, DGAT2, DGCR2, DHCR24, DHX15, DHX38, DHX9, DIAPH1, DICER1, DIO2, DIXDC1, DKK3, DLC1, DLD, DLGAP4, DLST, DMKN, DNAJB2, DNM1, DOCK1, DOCK11, DOCK9, DPT, DPYSL2, DPYSL3, DSP, DST, DVL3, DYNC1H1, DYNC1LI2, DYNLL2, EBF1, ECE1, ECM2, ECPAS, EEF2K, EFCAB14, EFEMP1, EFNB1, EGFR, EGLN1, EGR1, EHD1, EHD2, EIF2AK1, EIF2AK2, EIF2AK4, EIF3A, EIF3B, EIF3C, EIF4EBP2, EIF4G1, EIF4G3, EIF4H, EIF5, EIF5B, ELK3, ELK4, ELN, ELOVL5, EMCN, EMILIN1, EML1, EML3, EMP1, EMP2, ENAH, ENDOD1, ENPP2, EP300, EPAS1, EPB41L1, EPB41L2, EPHB4, EPHX1, EPS15, EPS8, ERBIN, ERC1, ERGIC1, ESAM, ESYT1, ESYT2, ETS1, ETS2, EWSR1, EXOC4, EXOC5, EXOC7, EXT2, FABP4, FAM114A1, FAM120A, FAM168A, FAM168B, FAM234A, FAM3C, FAM53B, FARP1, FASN, FAT1, FBH1, FBLN1, FBLN2, FBLN5, FBN1, FBRS, FBXL3, FBXW2, FEM1B, FERMT2, FGD5, FGFBP2, FGFR1, FHL1, FILIP1L, FKBP5, FKBP9, FLG, FLII, FLNA, FLNB, FLNC, FLOT2, FLT1, FMOD, FNDC1, FNIP2, FOSL2, FOXN3, FOXO1, FOXO3, FOXP1, FRMD6, FSTL1, FURIN, FUS, FYCO1, FYN, FYTTD1, FZD4, G3BP1, G3BP2, GABARAPL1, GALNT10, GALNT15, GALNT2, GANAB, GAS1, GAS2L1, GAS6, GAS7, GBF1, GCN1, GDI1, GGNBP2, GGT5, GIGYF2, GIMAP1, GIMAP6, GIMAP8, GJA1, GLG1, GLS, GLUD1, GLYR1, GNA11, GNAQ, GNG12, GNG2, GNL1, GOLGA2, GOLGA3, GOLGA4, GOLGB1, GOLIM4, GOLM2, GOLPH3, GPAM, GPD1, GPR107, GPR153, GRB10, GRK5, GSN, GSPT1, GTF2I, GTF3C1, H6PD, HAPSTR1, HBA1, HBA2, HBB, HBEGF, HBP1, HCFC1, HDAC5, HDAC7, HDGFL3, HDLBP, HECA, HECTD1, HEG1, HERC1, HEXIM1, HGS, HGSNAT, HIP1, HIPK1, HIPK3, HIVEP2, HK1, HMCN1, HNRNPA0, HNRNPA3, HNRNPD, HNRNPH2, HNRNPH3, HNRNPK, HNRNPM, HNRNPR, HNRNPU, HNRNPUL1, HNRNPUL2, HOOK3, HP1BP3, HSD17B12, HSP90AB1, HSPA1A, HSPA1B, HSPA2, HSPA4, HSPA9, HSPB6, HSPD1, HSPG2, HTATSF1, HTRA3, HTT, HUWE1, HYAL2, IARS2, ICMT, IDS, IGF1, IGF2, IGF2R, IGFBP3, IGFBP4, IGFBP5, IGFBP6, IGFBP7, IK, IL1R1, IL33, IL6ST, ILF3, INF2, INTS1, IP6K1, IPO5, IPO7, IQSEC1, IRF2BP2, IRF2BPL, ISLR, ITGA6, ITGA7, ITGAV, ITGB1, ITGB4, ITGB5, ITGBL1, ITIH5, ITM2A, ITPK1, ITPKB, ITPR2, ITPR3, ITPRID2, ITPRIPL2, JAG1, JAK1, JAM3, JCAD, JMJD1C, JUN, JUP, KANK2, KAT6A, KCTD10, KCTD12, KCTD20, KDM2A, KDM3B, KDM5A, KDM5C, KDSR, KHDRBS1, KHNYN, KHSRP, KIAA0040, KIDINS220, KIF13A, KIF1B, KIF1C, KIF3B, KIF5B, KIRREL1, KLC1, KLF10, KLF13, KLF2, KLF3, KLF4, KLF6, KLF9, KMT2E, KPNA3, KPNA4, KPNA6, KPNB1, KREMEN1, KRT1, KRT5, KTN1, LAMA4, LAMB1, LAMB2, LAMC1, LAMP1, LAPTM4A, LAPTM4B, LARP1, LBH, LDLRAD4, LEPROT, LHFPL6, LIFR, LIMA1, LIMCH1, LIMS1, LIPE, LMBRD1, LMCD1, LMF2, LMNA, LNPEP, LONP1, LOX, LPAR1, LPGAT1, LPL, LPP, LRP1, LRP10, LRP3, LRPPRC, LRRC32, LRRC58, LSM14A, LTBP1, LTBP2, LTBP3, LTBP4, LYVE1, LZTS2, MACF1, MAGED2, MAMDC2, MAN1A1, MAN1A2, MAN2B2, MAOB, MAP1A, MAP1B, MAP3K11, MAP3K20, MAP3K3, MAP4, MAP4K4, MAP7D1, MAPK1, MAPK14, MAPRE2, MARF1, MARVELD1, MATN2, MATR3, MAVS, MBNL1, MBNL2, MBTPS1, MCAM, MCFD2, MCM3AP, MCMBP, MDFIC, MECP2, MED13, MED13L, MED15, MEDAG, MEF2A, MEF2C, MEF2D, MFAP4, MFAP5, MFGE8, MFN2, MGLL, MGST1, MIA3, MICAL2, MIDN, MINK1, MKNK2, MKRN1, MLEC, MLLT1, MLLT6, MLXIP, MMP14, MMP2, MMRN2, MON1B, MPHOSPH8, MPRIP, MPZL1, MRAS, MRC2, MRGPRF, MRTFB, MSL1, MSRB3, MTPN, MTURN, MTUS1, MXRA7, MXRA8, MYADM, MYCBP2, MYH11, MYH9, MYL9, MYLIP, MYLK, MYO18A, MYO1B, MYO1C, MYO1D, MYOC, MYOF, NAA50, NAV1, NBL1, NBR1, NCK2, NCKAP1, NCOR1, NCOR2, NCSTN, NDRG1, NDRG2, NDST1, NDUFS1, NEB, NEK7, NEK9, NES, NET1, NEURL1B, NFATC2, NFE2L1, NFIA, NFIB, NFIC, NFIX, NHERF2, NID1, NISCH, NOMO1, NOMO2, NONO, NOTCH1, NOTCH2, NOTCH3, NPDC1, NPEPPS, NPLOC4, NPTN, NR1D2, NR2F2, NR3C1, NRDC, NRGN, NRP1, NT5E, NTN4, NTRK2, NUCKS1, NUCLEOLIN, NUDCD3, NUDT21, NUDT3, NUDT4, NUFIP2, NUMA1, NUP98, OAT, OGA, OGDH, OGFRL1, OGN, OLFML3, ORMDL3, OS9, OSBP, OSBPL8, OTUD5, P3H3, P4HA2, PACS1, PACSIN2, PAFAH1B1, PAFAH1B2, PAK2, PALLD, PALM, PALMD, PAM, PARVA, PBRM1, PBXIP1, PCDHGC3, PCGF5, PCM1, PCMTD1, PCNX1, PCOLCE2, PCSK6, PCSK7, PCYOX1, PCYT1A, PDCD4, PDCD6IP, PDE4DIP, PDGFD, PDGFRA, PDGFRB, PDGFRL, PDK4, PDLIM5, PDS5A, PDXDC1, PEAK1, PECAM1, PER1, PERP, PES1, PEX19, PFKFB3, PFKP, PGM1, PGRMC1, PGRMC2, PHF3, PHIP, PHKB, PHLDA3, PHLDB1, PI4KB, PIEZO1, PIK3IP1, PIK3R1, PINK1, PIP4K2B, PIP5K1C, PITPNB, PJA2, PKD1, PKD2, PKP1, PLEC, PLEKHA4, PLIN1, PLIN4, PLPP1, PLPP3, PLS3, PLSCR4, PLVAP, PLXDC1, PMEPA1, PMP22, PNMA1, PNPLA2, PODN, PODXL, POFUT1, POLDIP3, POLR2A, POLR2B, POLR2M, POR, PPFIBP1, PPIG, PPL, PPM1A, PPM1F, PPP1CB, PPP1R12A, PPP1R12B, PPP1R12C, PPP2CB, PPP2R5A, PPP3CA, PPP3CB, PPP3R1, PPP4R3B, PRELP, PRG4, PRKAA1, PRKACA, PRKAR1A, PRKAR2A, PRKAR2B, PRKCSH, PRKDC, PROS1, PRPF6, PRPF8, PRRC1, PRRC2A, PRRC2B, PRRX1, PRUNE2, PRXL2A, PSD3, PSIP1, PSMD1, PSMD2, PSME3, PTEN, PTGFR, PTGFRN, PTK2, PTPN11, PTPN14, PTPRA, PTPRB, PTPRF, PTPRG, PTPRM, PTPRS, PUM1, PUM2, PURA, PXDN, PXN, PYGB, PYGL, PYGM, QKI, QSOX1, RAB11FIP5, RAB14, RAB21, RAB3GAP1, RAB5B, RAB6A, RABEP1, RAD21, RAD23B, RALBP1, RAMP3, RANBP2, RANGAP1, RAPH1, RARG, RASA3, RASA4, RB1CC1, RBFOX2, RBL2, RBM12, RBM15B, RBM25, RBMS1, RBP4, RDX, REEP3, RELA, REPIN1, RERE, RETREG1, RETREG2, RETSAT, RGS5, RHOB, RIPOR1, RNASE4, RNF11, RNF40, ROBO1, ROCK1, ROCK2, RPA1, RPS6KA2, RPS6KA3, RRBP1, RSF1, RTF1, RTN4, RUSF1, RXRA, S1PR1, SAFB, SAMD4B, SAR1A, SART1, SASH1, SAV1, SBF1, SCAF1, SCAP, SCARA3, SCARA5, SCARB2, SCD, SDC2, SDC4, SDHA, SDK1, SEC14L1, SEC16A, SEC23A, SEC24C, SEC31A, SEC62, SEC63, SEL1L, SELENBP1, SELENON, SEMA3C, SEMA5A, SERBP1, SERINC1, SERINC3, SERPING1, SESN3, SETD7, SETX, SF1, SF3A1, SF3A2, SF3A3, SF3B1, SF3B2, SF3B3, SFRP1, SFRP2, SFRP4, SGCB, SH3BP5, SH3D19, SH3GL1, SH3PXD2A, SH3PXD2B, SHOC2, SIDT2, SIK2, SIN3A, SKI, SKIC3, SLAIN2, SLC12A4, SLC1A5, SLC25A37, SLC29A1, SLC35A4, SLC38A10, SLC38A2, SLC39A13, SLC39A6, SLC39A9, SLC40A1, SLC44A1, SLC44A2, SLC4A2, SLC6A6, SLC7A2, SLC9D1, SLCO2A1, SLFN5, SLIT3, SLK, SLTM, SMAD3, SMAD4, SMARCA2, SMARCA4, SMARCC1, SMARCC2, SMC1A, SMIM14, SMOC2, SMU1, SNED1, SNN, SNRK, SNRNP200, SNTB2, SNX1, SNX12, SNX18, SNX29, SNX33, SNX9, SOD3, SON, SORBS1, SORBS3, SORT1, SOX18, SOX4, SP1, SP3, SPAG9, SPARC, SPARCL1, SPEN, SPIN1, SPON1, SPON2, SPRYD3, SPTAN1, SPTBN1, SPTLC1, SPTLC2, SREBF1, SREBF2, SRRM2, SRSF4, SS18, SSBP3, SSC5D, SSPN, SSRP1, STAG2, STAT3, STAT5A, STAT5B, STAT6, STAU1, STIM1, STK38L, STK40, STMN3, STOM, STRN4, SULF1, SULF2, SUN1, SUN2, SUPT16H, SUPT5H, SUPT6H, SVIL, SWAP70, SYNCRIP, SYNE1, SYNE2, SYNE3, SYNM, SYNPO, SYNPO2, SYPL1, SYVN1, TAB2, TACC1, TAF15, TAF7, TAGLN, TAOK1, TAOK2, TARDBP, TBC1D10B, TBC1D16, TBC1D2B, TBC1D5, TBC1D9B, TBCD, TBL1XR1, TCAF1, TCEA1, TCF12, TCF4, TERF2IP, TEX261, TFE3, TFPI, TGFBR1, TGFBR2, TGFBR3, TGOLN2, THBD, THBS1, THBS3, THBS4, THRA, THRAP3, TIE1, TIMP2, TIMP3, TINAGL1, TJP1, TK2, TLN1, TM4SF1, TM9SF3, TMBIM1, TMED7, TMEM106B, TMEM109, TMEM184B, TMEM214, TMEM245, TMEM248, TMEM259, TMEM43, TMEM87A, TMOD3, TMT1A, TMTC1, TMX4, TNFAIP1, TNKS2, TNNC2, TNNT3, TNPO1, TNRC18, TNS1, TNS2, TNXB, TOB2, TOLLIP, TOP2B, TOR1AIP1, TOX4, TP53I11, TPCN1, TPM1, TPR, TPRG1L, TPSAB1, TRAK1, TRAK2, TRAM2, TRIM25, TRIM28, TRIM29, TRIM44, TRIM56, TRIM8, TRIO, TRIOBP, TRIP12, TSC22D1, TSC22D3, TSHZ2, TSKU, TSN, TSPAN3, TSPAN7, TSPAN9, TSPYL1, TTC3, TTN, TUG1, TWSG1, TXLNA, TXNIP, U2AF2, U2SURP, UACA, UBA1, UBA2, UBAP2L, UBE2G2, UBE2H, UBE2K, UBE3A, UBE3C, UBL3, UBN1, UBQLN1, UBR4, UBR5, UBTF, UGGT1, UHMK1, UNC45A, UPF1, USO1, USP11, USP22, USP34, USP47, USP5, USP53, USP7, USP9X, UTRN, VAMP2, VASN, VAT1, VCAN, VCL, VCP, VEZF1, VGLL4, VKORC1L1, VPS13D, VPS39, VPS4B, VWA1, VWF, WAC, WASF2, WBP11, WBP1L, WDR26, WDR33, WDR82, WDTC1, WIPF2, WLS, WNK1, WWP1, WWP2, WWTR1, XPO1, XPO7, XPOT, XRCC5, YAP1, YME1L1, YTHDF3, YWHAG, YWHAZ, YY1, ZBED1, ZBTB20, ZBTB38, ZBTB4, ZBTB7A, ZBTB7B, ZC3H11A, ZC3H13, ZC3H7B, ZC3HAV1, ZCCHC24, ZDHHC5, ZEB1, ZFAND3, ZFHX3, ZFP36L2, ZFP91, ZFR, ZKSCAN1, ZMIZ1, ZMPSTE24, ZMYND11, ZNF106, ZNF24, ZNF395, ZNF503, ZNF664, ZNF703

Column: 41467_2025_60987_MOESM6_ESM.xlsx-Figure_4d_-_STRAP_cluster_3-Gene
Genes (1008): ABCA1, ABHD12, ABI1, ACP2, ACP5, ACSL4, ACTB, ACTG1, ACTR2, ACTR3, ADA2, ADAM10, ADAM9, ADAMTS2, ADCY7, ADGRE5, ADPGK, AGAP3, AGFG1, AGPAT3, AGTRAP, AHR, AIF1, AKNA, AKR1A1, ALDH18A1, ALDH1A1, ALDH1A3, ALDH3B1, ALOX5, ALOX5AP, AMD1, ANKH, ANKRD13A, ANPEP, ANXA2, ANXA5, AP1B1, AP1S2, AP2A1, AP2A2, AP3D1, APBB1IP, APEH, APMAP, APOBEC3C, APOE, APOL1, APOL3, APOL6, ARAP1, ARF3, ARF4, ARF6, ARFGAP3, ARHGAP18, ARHGAP30, ARHGAP4, ARHGAP45, ARHGDIA, ARHGDIB, ARHGEF1, ARHGEF10L, ARHGEF2, ARHGEF3, ARL4C, ARL6IP1, ARL8A, ARPC1B, ARPC3, ARPC5, ARRB1, ARRB2, ASAH1, ASAP1, ATF5, ATF6, ATF6B, ATP13A3, ATP1B3, ATP2B1, ATP6AP1, ATP6AP2, ATP6V0B, ATP6V0C, ATP6V0D1, ATP6V1A, ATP6V1B2, ATXN1, B2M, B4GALT1, BACH1, BASP1, BAZ1A, BCAP31, BCAT1, BCL3, BGN, BLOC1S6, BMP1, BMP2K, BST2, BTG2, BTN3A2, BZW1, C1GALT1, C1QA, C1QB, C1QC, C1R, C2, C3AR1, C5AR1, C5orf15, C6orf62, CA12, CAB39, CALR, CALU, CANT1, CAP1, CAPG, CAPZA1, CAPZB, CARM1, CASP4, CCDC88A, CCL18, CCL2, CCND3, CCR1, CCT5, CD14, CD163, CD276, CD37, CD4, CD44, CD47, CD53, CD55, CD63, CD68, CD74, CD79A, CD82, CD84, CDC42, CDC42SE1, CDC42SE2, CDH11, CDK9, CDKN1A, CDV3, CEBPB, CEMIP, CEMIP2, CERCAM, CERS2, CFB, CFI, CFL1, CHI3L1, CHI3L2, CHID1, CHPF, CHPF2, CHST11, CHST15, CHST2, CHSY1, CHTF8, CIITA, CKAP4, CLCN7, CLIC1, CLINT1, CLPTM1L, CLTC, CMKLR1, CMTM3, CMTM6, CNDP2, CNN2, CNP, CNPY3, COL1A1, COL1A2, COL3A1, COL5A1, COL5A2, COL6A3, COLEC12, COLGALT1, COMT, COPB1, COPB2, COPG1, CORO1A, CORO1B, COTL1, COXFA4L2, CPM, CPNE1, CPQ, CPVL, CREBL2, CREG1, CRELD2, CRTAC1, CSF1R, CSF2RB, CSGALNACT1, CSGALNACT2, CSK, CSNK1G2, CSTB, CTSA, CTSB, CTSC, CTSD, CTSH, CTSK, CTSL, CTSS, CTSZ, CUL1, CUX1, CXCL13, CXCL16, CXCL9, CXCR4, CXXC5, CYBA, CYBB, CYBC1, CYFIP1, CYLD, CYP1B1, CYP27A1, CYTH1, CYTH4, DAB2, DAZAP2, DBNL, DCAF7, DDIT4, DDOST, DDX17, DDX21, DENND5A, DERL1, DGKZ, DNAJA1, DNAJB11, DNAJC10, DNAJC3, DNAJC5, DNASE1L1, DNASE2, DNM2, DOCK2, DOCK8, DOK2, DPP7, DPP9, DPYD, DRAM1, DSE, DTX3L, DUSP6, DYSF, ECM1, EDEM1, EFHD2, EFR3A, EFTUD2, EHBP1L1, EHD4, EIF4A1, EIF4A3, EIF4G2, ELAVL1, ELF1, ELL2, ELMO1, EMB, EMC10, EMILIN2, EMP3, ENG, ENO1, ENTPD1, EPB41L3, ERAP1, ERAP2, ERLEC1, ERO1A, ERP44, ERRFI1, EVI2B, EXT1, EZR, F13A1, FAM107B, FAM20A, FAM20C, FAP, FBP1, FCER1G, FCGR2A, FCGR2B, FCGR3A, FCGRT, FCN1, FERMT3, FGL2, FGR, FKBP10, FKBP15, FLI1, FMNL1, FMNL3, FN1, FNBP1, FNDC3A, FNDC3B, FOLR2, FOS, FPGS, FPR1, FPR3, FRMD4B, FSCN1, FTH1, FTL, FUCA1, FUCA2, FXYD5, FYB1, FZD1, GAA, GADD45B, GAK, GALNT1, GATAD2A, GBA1, GBP1, GBP2, GBP4, GFPT2, GGA2, GIMAP4, GIMAP5, GIT2, GJB2, GLB1, GLIPR1, GLIPR2, GLMP, GLUL, GM2A, GMFB, GMFG, GNA12, GNA13, GNAI2, GNAI3, GNB1, GNB4, GNPTAB, GNS, GOLM1, GORASP2, GPAT4, GPI, GPNMB, GPR108, GPR137B, GPSM3, GPX8, GRB2, GRINA, GRK2, GRK6, GRN, GSDMD, GSTO1, GUSB, HAS1, HAVCR2, HCK, HCLS1, HDAC1, HERPUD1, HEXA, HEXB, HIF1A, HK2, HLA-A, HLA-B, HLA-C, HLA-DMA, HLA-DMB, HLA-DOA, HLA-DPA1, HLA-DPB1, HLA-DQA1, HLA-DQA2, HLA-DQB1, HLA-DRA, HLA-DRB1, HLA-DRB5, HLA-E, HLA-F, HM13, HMOX1, HNRNPA2B1, HNRNPF, HNRNPH1, HPS1, HSD17B4, HSD3B7, HSP90AA1, HSP90B1, HSPA5, HSPA8, HTRA1, HYOU1, ICAM1, IDH1, IER2, IER3, IER5L, IFI16, IFI27, IFI30, IFI6, IFIT3, IFNAR1, IFNGR1, IFNGR2, IGLL5, IL10RA, IL13RA1, IL17RA, IL32, IL4R, IL6R, IL7R, IMMT, IMPDH1, INPPL1, IQGAP1, IQGAP2, IRAK1, IRF1, IRF8, IRF9, IST1, ITFG1, ITGA5, ITGAM, ITGB2, ITGB8, ITM2C, ITSN2, IVNS1ABP, JCHAIN, JOSD1, JUNB, KCNAB2, KCNMA1, KDELR2, KDELR3, KIAA0930, LAIR1, LAMP2, LAP3, LAPTM5, LASP1, LBP, LCP1, LCP2, LDHA, LGALS3BP, LGALS8, LGALS9, LGMN, LHFPL2, LILRB2, LILRB4, LILRB5, LIMK1, LIPA, LITAF, LMAN1, LMAN2, LMO4, LOXL1, LOXL2, LPCAT1, LRPAP1, LRRC15, LRRC59, LRRFIP1, LSP1, LTA4H, LTBR, LUM, LY6E, LYN, LYZ, M6PR, MAF, MAFB, MAGED1, MAGT1, MAN1B1, MAN2A1, MAN2B1, MANF, MAP2K1, MAP3K2, MAPK1IP1L, MAPKAPK2, MAPKAPK3, MAPRE1, MARCKS, MARCKSL1, MARCO, MAT2A, MAT2B, MBP, MCL1, MDK, ME2, MESD, METRNL, MFSD1, MFSD12, MGAT1, MGAT2, MGRN1, MMP1, MMP3, MMP9, MNDA, MOB1A, MOB3A, MPEG1, MPP1, MRC1, MRTFA, MS4A4A, MS4A6A, MS4A7, MSN, MSR1, MT2A, MTA2, MTDH, MTHFD2, MTSS1, MVP, MX1, MXRA5, MYD88, MYDGF, MYO1E, MYO1F, MYO1G, MYO5A, MYO9B, MZB1, NADK, NAGA, NAGK, NAMPT, NANS, NBPF14, NCF1, NCF2, NCKAP1L, NCLN, NCOA4, NECAP2, NECTIN2, NEU1, NFKB1, NFKBIA, NHERF1, NID2, NIPA2, NMT1, NPC2, NRAS, NRBP1, NRP2, NUB1, NUCB1, NUCB2, NUMB, NUP62, NUS1, OAS2, OAS3, OGFR, OGT, OLFML2B, ORAI2, OSMR, OSTF1, OSTM1, P3H1, P4HA1, P4HB, PABPC1, PAPOLA, PAPSS1, PAPSS2, PARP1, PARP14, PARP4, PARP9, PCOLCE, PDIA3, PDIA4, PDIA6, PDPN, PDXK, PEA15, PEPD, PFKL, PFN1, PGAM1, PGD, PGF, PGK1, PHC2, PI4K2A, PI4KA, PICALM, PIGT, PIK3AP1, PIM1, PIP4K2A, PITPNA, PKM, PLA2G2A, PLAU, PLBD1, PLBD2, PLD3, PLEK, PLEKHA2, PLEKHB2, PLEKHM2, PLEKHO1, PLEKHO2, PLIN2, PLIN3, PLOD1, PLOD2, PLOD3, PLSCR1, PLSCR3, PLTP, PLXDC2, PLXNA1, PLXNB2, PLXNC1, PLXND1, PML, PNP, PNPLA6, POLR1F, POSTN, PPIB, PPIC, PPP1R18, PPP1R9B, PPP6R1, PPT1, PRCP, PRDX1, PRDX4, PREX1, PRKCD, PRNP, PRPF40A, PRRC2C, PRSS23, PSAP, PSEN1, PSMB10, PSMB8, PSMB9, PSME2, PTAFR, PTBP1, PTBP3, PTDSS1, PTGDS, PTGES, PTK2B, PTPA, PTPN1, PTPN12, PTPN18, PTPN6, PTPRC, PTPRJ, PTTG1IP, RAB10, RAB1A, RAB31, RAB35, RAB5C, RAB8A, RAB8B, RAC2, RALA, RALB, RALGDS, RAP1B, RAP2B, RAPGEF1, RARA, RARRES1, RASSF2, RASSF4, RB1, RBBP4, RBM23, RBM39, RBM47, RBPJ, RCAN1, RCC2, RCN1, RCN3, RDH11, RECQL, RFTN1, RGL1, RGS3, RHOG, RIC8A, RIN2, RIN3, RIOK3, RNASE1, RNASET2, RNF13, RNF130, RNF145, RNF149, RNF213, RNF4, RNH1, RNPEP, RNPEPL1, RPN1, RPN2, RPS6KA4, RUFY1, RUNX1, S100A11, S100A8, S100A9, S1PR3, SAMHD1, SARAF, SAT1, SBNO2, SCAF11, SCAMP2, SCPEP1, SDC1, SDC3, SDCBP, SDF4, SEC11C, SEC22B, SEC24D, SEC61A1, SECTM1, SEL1L3, SELENOT, SELL, SELPLG, SEMA6B, SERPINA1, SERPINB1, SERPINE1, SERPINE2, SERPINH1, SFPQ, SFT2D2, SFXN3, SGK1, SGMS2, SH2B3, SH3BGRL3, SH3BP2, SH3KBP1, SHC1, SHISA5, SHKBP1, SIGLEC1, SIL1, SIPA1, SIRPA, SKAP2, SKIL, SLAMF8, SLC12A7, SLC15A3, SLC16A3, SLC2A3, SLC2A5, SLC30A1, SLC31A1, SLC31A2, SLC35F6, SLC37A2, SLC39A1, SLC39A14, SLC39A7, SLC39A8, SLC3A2, SLC43A2, SLC43A3, SLC71A2, SLC7A7, SLC7A8, SLCO2B1, SLCO3A1, SLFN11, SMAP2, SMARCA5, SNAP23, SND1, SNRNP70, SNX2, SNX6, SNX8, SOCS3, SOD2, SORL1, SP100, SPCS2, SPCS3, SPI1, SPINT2, SPP1, SPPL2A, SPRED1, SQOR, SRGN, SRPRA, SRPRB, SRSF1, SRSF10, SRSF2, SRSF6, SSR1, SSR3, SSR4, ST3GAL1, ST3GAL2, ST6GAL1, STAB1, STARD7, STAT1, STAT2, STEAP3, STEAP4, STIP1, STK10, STK17B, STT3A, STT3B, SURF4, SUSD6, SYK, SYNGR2, TAGLN2, TAOK3, TAP1, TAP2, TAPBP, TBC1D1, TBC1D14, TCF3, TCIRG1, TCN2, TENT5A, TES, TFG, TFRC, TGFB1, TGFBI, TGM2, THBS2, THEMIS2, THY1, TIMD4, TIMP1, TLE3, TLNRD1, TLR4, TM2D2, TM9SF1, TM9SF2, TMBIM6, TMED10, TMED3, TMED5, TMED9, TMEM119, TMEM123, TMEM127, TMEM165, TMEM176A, TMEM176B, TMX1, TNC, TNFAIP2, TNFAIP6, TNFRSF14, TNFRSF1A, TNFRSF1B, TNFSF10, TNFSF13, TNS3, TOM1, TOP1, TPM3, TPM4, TPP1, TRAM1, TREM1, TRIM22, TRIM47, TRPC4AP, TRPS1, TSPAN14, TSPAN15, TSPAN4, TTC7A, TTYH3, TUBA1B, TUBA1C, TUBB, TUBGCP2, TWF1, TWF2, TXNDC11, TXNDC12, TXNDC15, TXNDC5, TXNRD1, TYMP, TYROBP, UAP1, UBE2J1, UBE2L6, UBE2Z, UBP1, UBXN4, UCP2, UGDH, UNC93B1, VAMP8, VASH1, VASP, VCAM1, VKORC1, VMP1, VOPP1, VPS13C, VPS35, VSIG4, VSIR, VWA5A, WASHC2A, WASHC4, WDFY1, WDR1, WIPF1, XBP1, XPO6, XRN2, YKT6, YTHDF2, YWHAB, YWHAH, ZDHHC20, ZDHHC7, ZEB2, ZFP36, ZFP36L1, ZNF207, ZNF385A, ZNFX1, ZYX

Column: 41467_2025_60987_MOESM6_ESM.xlsx-Figure_4d_-_R4RA_cluster_1-Gene
Genes (712): ABHD17A, ACO2, ACTG1, ADH5, ADI1, ADIPOR1, ADIRF, ADRM1, AGPAT2, AIDA, AIP, AK1, AK2, AKR1A1, AKR1B1, AKR1C1, ALDH2, ALDOA, ALOX5AP, ANAPC16, ANP32B, ANXA1, ANXA2, ANXA6, ANXA7, AP2M1, AP2S1, AP3S1, APEX1, APH1A, ARF1, ARF4, ARF5, ARL2, ARL6IP4, ARL6IP5, ARLN, ARPC2, ARPC3, ARPC4, ASS1, ATF4, ATP5F1A, ATP5F1B, ATP5F1C, ATP5F1E, ATP5IF1, ATP5MC2, ATP5MC3, ATP5MF, ATP5MG, ATP5MK, ATP5PB, ATP5PD, ATP5PO, ATP6V0B, ATP6V0C, ATP6V0D1, ATP6V0E1, ATP6V1E1, ATP6V1F, ATP6V1G1, ATRAID, AUP1, AURKAIP1, BAG1, BANF1, BCAP31, BECN1, BIN1, BLOC1S1, BLVRB, BNIP3L, BRI3, BRK1, BSG, BTF3, C11orf58, C11orf96, C12orf57, C9orf78, CALM1, CALM2, CALM3, CAPNS1, CAPZA2, CAT, CAVIN3, CBX3, CCDC69, CCDC85B, CCL5, CCT3, CCT4, CCT5, CCT6A, CCT7, CCT8, CD151, CD59, CD63, CD81, CD99, CDC37, CDIPT, CDK4, CEBPA, CEBPB, CEBPD, CFD, CHCHD2, CHID1, CHMP1A, CHMP2A, CHMP3, CHMP4B, CIB1, CIDEC, CKM, CLEC3B, CLIC1, CLTA, CLTB, CMPK1, CNBP, CNPY2, COMT, COPE, COPS6, COPZ1, CORO1B, COX4I1, COX5B, COX6A1, COX6B1, COX6C, COX7A2, COX7C, COX8A, COXFA4, COXFA4L2, CRELD2, CRIP1, CRTAP, CRYAB, CSDE1, CSNK2B, CST3, CSTB, CTDNEP1, CTSF, CUTA, CYC1, CYCS, DAD1, DBI, DCTN2, DDAH2, DDIT4, DHRS3, DHRS7, DNAJB1, DNAJC8, DPP7, DRAP1, DSTN, DUS1L, DYNC1I2, DYNLL1, DYNLRB1, ECH1, ECHS1, EDF1, EEF1A1, EEF1B2, EEF1D, EEF1G, EEF2, EFEMP2, EGLN2, EID1, EIF1, EIF1AX, EIF2S2, EIF3D, EIF3E, EIF3F, EIF3G, EIF3H, EIF3I, EIF3K, EIF3L, EIF3M, EIF4B, EIF5, EIF5A, EIF6, ELOB, ELOVL1, EMC10, EMC4, EMP3, ENSA, EPN1, ERGIC3, ERH, ERP29, ESD, ETFB, FABP4, FABP5, FAM32A, FAM89B, FASTK, FAU, FBL, FBXL5, FBXO7, FBXW5, FCGRT, FDPS, FIS1, FKBP2, FKBP8, FLOT1, FTL, FXYD5, G0S2, GABARAP, GABARAPL2, GAPDH, GHITM, GLRX, GMFG, GNAS, GNB2, GNG10, GNG11, GNG5, GNPTG, GPAA1, GPI, GPS1, GPX3, GPX4, GRHPR, GSTK1, GSTO1, GSTP1, GTF3A, GUK1, GYPC, HADHA, HADHB, HIGD1A, HINT1, HMG20B, HMGB1, HMGN2, HNRNPA1, HPCAL1, HSBP1, HSP90AA1, HSPA8, HSPB1, ID1, ID3, IDH2, IFI27L2, IFITM1, IFITM2, IFITM3, IFT20, ILF2, IMPDH2, ISCU, ITGB1BP1, JTB, JUNB, JUND, KDELR1, KDELR2, KIAA2013, KLHDC3, KRT10, KRTCAP2, KXD1, LAMTOR4, LAMTOR5, LAPTM4A, LDHA, LDHB, LGALS1, LGALS3, LMAN2, LRPAP1, LSP1, LTAP1, MAF1, MAGED2, MAP1LC3B, MAP2K2, MAPK3, MAZ, MBD3, MCRIP1, MDH1, MDH2, METRNL, METTL9, MGP, MGST3, MIF, MLF2, MORF4L1, MORF4L2, MRFAP1, MRPL41, MRPL51, MT-CO2, MT-CO3, MT-ND3, MT1X, MT2A, MTCH1, MXD4, MYDGF, MYL12A, MYL12B, MYL6, MZT2B, NACA, NAP1L1, NDUFA10, NDUFA11, NDUFA13, NDUFA9, NDUFB11, NDUFB2, NDUFB4, NDUFB7, NDUFB8, NDUFB9, NDUFC2, NDUFS5, NDUFS7, NDUFV1, NEDD8, NENF, NGRN, NINJ1, NME2, NNMT, NOP53, NPM1, NR1H2, NRBP1, NSA2, NUDC, NUPR1, OAZ1, OST4, OSTC, OTUB1, OXA1L, PA2G4, PABPC4, PAIP2, PARK7, PARVB, PCBP1, PCBP2, PDAP1, PDLIM3, PDXK, PEBP1, PEPD, PFDN5, PFN1, PGAM1, PGRMC1, PHB1, PHB2, PHPT1, PIM3, PIN1, PINK1, PKN1, PLAC9, PLP2, PNRC1, POLD4, POLR2E, POLR2L, POMP, PPA1, PPDPF, PPIA, PPIB, PPP1CA, PPP1R14B, PPP1R1A, PPP2R1A, PPP2R5C, PPP4C, PRDX1, PRDX2, PRDX3, PRDX4, PRDX5, PRDX6, PRELID1, PRMT1, PROCR, PSMA1, PSMA2, PSMA4, PSMA6, PSMA7, PSMB1, PSMB2, PSMB3, PSMB4, PSMB6, PSMB7, PSMC1, PSMC2, PSMC3, PSMC5, PSMD1, PSMD13, PSMD4, PSMD7, PSMD8, PSME1, PSMF1, PTGES3, PTMA, PTMS, PTP4A2, PUF60, PYCARD, R3HDM4, RAB11A, RAB13, RAB2A, RAB34, RABAC1, RABL6, RACK1, RAD23A, RALY, RAN, RARRES2, RBM3, RBM4, RBM8A, REEP5, RER1, REX1BD, RGCC, RHEB, RHOC, RNASEK, RNF130, RNF187, RNH1, RPL10, RPL10A, RPL11, RPL12, RPL13, RPL13A, RPL14, RPL15, RPL17, RPL18, RPL18A, RPL19, RPL21, RPL22, RPL23, RPL23A, RPL24, RPL26, RPL27, RPL27A, RPL28, RPL29, RPL3, RPL30, RPL31, RPL32, RPL34, RPL35, RPL35A, RPL36, RPL36A, RPL36AL, RPL37, RPL37A, RPL38, RPL39, RPL4, RPL41, RPL5, RPL6, RPL7, RPL7A, RPL7L1, RPL8, RPL9, RPLP0, RPLP1, RPLP2, RPS10, RPS11, RPS12, RPS13, RPS14, RPS15, RPS15A, RPS16, RPS17, RPS18, RPS19, RPS2, RPS20, RPS21, RPS23, RPS24, RPS25, RPS26, RPS27, RPS27A, RPS27L, RPS28, RPS29, RPS3, RPS3A, RPS4X, RPS5, RPS6, RPS7, RPS8, RPS9, RPSA, RRAS, RSL1D1, RSL24D1, RTF2, RTN3, RTRAF, S100A10, S100A11, S100A13, S100A4, S100A6, SAP18, SAR1A, SBDS, SCP2, SDHC, SDHD, SEC11A, SEC13, SEC61B, SEC61G, SEC62, SELENOF, SELENOM, SELENOW, SEM1, SERBP1, SERF2, SERP1, SERPINB6, SERPINF1, SF3B5, SH3BGRL3, SH3GLB1, SKP1, SLC25A3, SLC25A39, SLC25A5, SLC25A6, SLC2A4RG, SLC39A1, SNRPB, SNRPD2, SNRPN, SNU13, SNX17, SNX3, SNX5, SOD1, SPCS1, SPCS2, SQSTM1, SRP14, SRP9, SRSF3, SRSF9, SSB, SSBP4, SSR2, SSR3, SSR4, SSU72, ST13, ST6GALNAC6, STUB1, SUB1, SUMF2, SUMO1, SUMO2, SUMO3, TADA3, TAF10, TALDO1, TAX1BP3, TBCB, TCP1, TECR, TKT, TMA7, TMBIM4, TMCO1, TMED2, TMED4, TMEM147, TMEM14C, TMEM219, TMEM230, TMEM258, TMEM50A, TMEM59, TMSB10, TMSB4X, TNFSF12, TNIP1, TNNC2, TNNI1, TNNT1, TOMM20, TOMM6, TOMM7, TPGS1, TPI1, TPPP3, TPSAB1, TPSB2, TPT1, TRAPPC5, TRIR, TRMT112, TSPAN15, TSPAN3, TSPAN4, TSPO, TUBA1A, TUBB, TUBB4B, TUBB6, TUFM, TWF2, TXN, TXNDC15, UBA52, UBB, UBC, UBE2D3, UBE2I, UBE2L3, UBL5, UBXN1, UBXN6, UFC1, UGP2, UQCR11, UQCRB, UQCRC1, UQCRC2, UQCRH, UQCRQ, USF2, VAMP3, VAMP5, VAPA, VDAC1, VDAC2, VDAC3, VEGFB, VIM, VKORC1, VPS28, VPS29, VPS51, VTI1B, WDR13, WDR45, XRCC6, YBX1, YBX3, YIPF3, YIPF4, YKT6, YPEL3, YPEL5, YWHAE, YWHAQ, ZNHIT1
